Gene lists read by software from the paper's tables and supplementary files (Rummagene). Names were converted to human gene symbols, whatever the organism studied; row order is not kept.

Genes (9): ADAP2, C2, C3AR1, CD68, DENND2D, JAK3, SERPINA1, SLAMF8, VAMP8
Column: mmr-18-06-5069.nxml--Gene
Caption: compared with the normal controls. The top 10 DEGs and DEMs are presented in **Table I**  Top 10 most differentially expressed genes and differentially expressed miRNAsC2DENND2DADAP2JAK3SLAMF8CD68LINC01094SERPINA1VAMP8C3AR1

Paper: PMC6236289
